Source: Rummagene, which extracts columns of genes from supplementary tables. Genes are given as human symbols even where the study used another organism, and not in the table's order.

Genes (13): HMGB1 IL13 CCL2 CXCL9 IL17A IL6 CALCA VEGFA IL10 IL4 CXCL10 IL2 IL5
Column: v1.xml-Table_1-WT_CLP; v1.xml-Table_1-IRF3-KO_CLP

Paper: PMC7785686
